Paper: PMC11387180 (part 3 of 3)
Source: Rummagene, which extracts columns of genes from supplementary tables. Genes are given as human symbols even where the study used another organism, and not in the table's order.

Column: DataSheet2.XLSX-MG_to_human-Unnamed_17
Genes (535): ABCC3, ABCE1, ABHD16A, ABRACL, ABRAXAS2, ACBD3, ACD, ACOT11, ACOT13, ACSL1, ACSL3, ACSL4, ACTL6A, ADGRG1, AHCTF1, AHCYL1, AK3, AKAP13, AKR7A2, ALB, ALDH18A1, ALDH1A1, ALDH9A1, ALYREF, ANP32A, ANPEP, ANXA2, AP1B1, AP2A2, APEX1, APOO, ARAF, ARFGEF3, ARHGAP17, ARHGAP27, ARHGEF7, ARID1A, ARIH1, ASPSCR1, ATP13A1, ATP2C1, ATP5F1A, ATP5F1B, ATP5F1C, ATP5MK, ATP6AP1, ATP6AP2, ATP6V0A1, ATP6V1C1, ATP6V1G1, ATP8B1, ATXN2, ATXN2L, ATXN3, AURKA, BABAM1, BAK1, BAZ1B, BCAR1, BOLA2B, BRCC3, BRK1, C2CD2L, CACYBP, CAMK2G, CAND1, CAPRIN1, CARMIL1, CASZ1, CBR1, CCDC90B, CD44, CD82, CDC27, CDC40, CDK11B, CDK7, CDKN1A, CELF1, CERT1, CFAP20, CHAF1B, CHEK2, CHMP1A, CHMP5, CIAO2B, CIB1, CISD1, CISD2, CLDN4, CLINT1, CLIP2, CLU, CNDP2, CNOT1, CNOT2, CNOT3, CNPY2, CNPY3, COA3, COA7, COPZ1, CRNKL1, CSN3, CWC15, CYRIB, DAND5, DCAF1, DCAF11, DCPS, DCUN1D1, DDR2, DDX27, DDX5, DEGS1, DERL2, DHRS7, DHX36, DHX9, DLD, DLGAP4, DNAJB1, DNAJC2, DNAJC8, DNMT1, DPF2, DPH1, DPYSL3, DST, DTYMK, DYNC1H1, DYNLL1, DYNLRB1, DYNLT1, ECI2, EDC3, EEF1A1, EFNB1, EHD4, EHF, EHMT2, EIF2A, EIF3K, EIF3L, EIF3M, EIF4G1, EIF4H, ELP6, EMC4, EMC7, ENO1, EPCAM, EPHB3, ERGIC2, ERGIC3, ERLIN1, ESF1, ESRRA, ESYT1, ETF1, EXOC4, EXOG, EXOSC10, FAF1, FAF2, FAM120A, FAM3B, FAM50A, FARSA, FARSB, FBXW11, FERMT1, FLNB, FSD1L, FUNDC2, FZR1, GADD45GIP1, GAPVD1, GATB, GCFC2, GDF15, GDF5, GDI1, GET3, GET4, GFER, GFM1, GHITM, GIGYF2, GIPC1, GLG1, GLYAT, GLYR1, GOLGA7, GOLIM4, GPALPP1, GPAT3, GPKOW, GPRC5A, GRWD1, GSDMD, HACL1, HADH, HARS2, HDGFL2, HEATR5B, HELLS, HGH1, HINT1, HM13, HNF4A, HNRNPU, HOPX, HSD17B10, HSD17B11, HSD17B13, HSP90AA1, HSP90AB1, HSPA8, HUWE1, IGF2BP3, IL10RB, ILF3, IMMT, INTS13, INTS6, IRGM, ITGAV, ITGB1, ITLN1, ITPRID2, JMJD6, KAT7, KCNK1, KCNQ1, KCTD12, KDM3A, KDM3B, KDM4A, KDM5C, KEAP1, KIF11, KLF5, KNOP1, LAGE3, LAMTOR2, LCLAT1, LLGL1, LMF1, LPCAT4, LRBA, LRRN4, LSM14A, LSM14B, LYRM4, MAP1S, MAP2K2, MAP2K3, MAP2K4, MAP2K6, MAPK1, MAPK14, MAPK8, MAT2B, MAVS, MBNL1, MBNL3, MBOAT7, MCM2, MCM3AP, MEAF6, MED1, MED12, MED14, MED23, MED24, MEMO1, METTL13, MIA2, MICAL2, MICOS10, MICOS13, MID1, MOB4, MORC3, MRPL22, MRPL39, MRPL41, MRPS18B, MRPS22, MRPS35, MSMO1, MT-ATP8, MT-CO1, MT-ND1, MT-ND4, MT-ND5, MTFR1L, MTOR, MYLK, MYO18A, NAA15, NAA30, NADK2, NAT8, NAXE, NBN, NCAPH, NDRG1, NDUFA13, NDUFAF4, NECTIN2, NELFCD, NHERF4, NLRC4, NLRP2B, NOB1, NOC3L, NOP14, NOP58, NSD2, NSUN5, NT5C2, NT5C3A, NTMT1, NUDT21, OGA, OLA1, OPTN, OSBPL3, OSBPL8, OTUB1, P2RY4, P4HB, PABPC1, PAM16, PAXBP1, PCLAF, PCNX4, PDIA3, PDIA6, PDS5A, PDXK, PDZD11, PEX2, PGLYRP1, PHPT1, PKM, PLEKHF1, PLGRKT, PML, POGLUT1, POGZ, POLG, POLR1G, POM121, PPIP5K2, PPOX, PPP1R10, PPP4R3A, PPP6R1, PPP6R3, PRDM16, PRDX1, PREP, PRKAR1A, PRMT1, PRMT5, PRODH2, PRP4K, PRPF19, PRPF40A, PRRC2B, PRXL2A, PSEN1, PSIP1, PSMA1, PSME3IP1, PSMG2, PTGFRN, PTPMT1, PTRH2, PUF60, PUM3, PYCARD, RAC3, RACK1, RAD21, RANBP9, RBFOX2, RBM10, RBM8A, RBP2, RCL1, RDH11, REXO2, RHOA, RIOX1, RIOX2, RMC1, RNF2, RPS4X, RPS6KA3, RRP1, RSL1D1, RTCA, RUVBL1, RUVBL2, RWDD1, RYR1, S100A10, S100A5, SAE1, SAFB, SAR1A, SARAF, SAT1, SAT2, SCAF8, SCARB2, SCD5, SCFD1, SCP2, SCYL1, SDHAF2, SEC11A, SEC11C, SEC13, SEC16B, SEC31A, SELENOI, SELENOS, SERINC3, SERPINH1, SF1, SFR1, SH3PXD2B, SHROOM3, SKP1, SLC15A4, SLC25A24, SLC27A2, SLC30A5, SLC44A1, SLC44A4, SLC7A1, SLC7A5, SLIRP, SMARCB1, SMC1A, SMC3, SMG1, SMN2, SNAPIN, SNRNP40, SNRNP70, SPART, SPATS2, SPEN, SPG7, SPPL2B, SRSF10, SRSF5, ST14, ST3GAL4, ST6GALNAC2, STMN1, SUMO1, SYTL2, TALDO1, TBP, TCF12, TENT4B, THYN1, TIMM13, TIMM17A, TIMM8B, TMCO1, TMSB4X, TMX1, TNPO1, TOMM40, TOMM70, TPX2, TRAP1, TRAPPC12, TRAPPC4, TRIB1, TRIM24, TRIM25, TRIM28, TRIM33, TRIOBP, TRMT112, TRMT1L, TRMT6, TRPM5, TSPAN7, TTF1, TUT7, TXNL1, U2AF1, UBA2, UBE2J1, UBE2V1, UBE3A, UBL4A, UBQLN2, UBQLN4, UBR4, UBR5, UBXN4, UCHL5, UFL1, UHRF1, UQCC1, USP2, UTP18, VARS2, VPS26C, VPS36, VPS4B, VTA1, WAPL, WASHC3, WDFY1, WDR11, WDR45, WDR46, WDR77, WNK2, XAB2, YIF1A, ZBTB7A, ZMYM2

Column: DataSheet2.XLSX-MG_to_human-Unnamed_18
Genes (186): ABCE1, ABCG2, ABHD16A, ACAT1, ACSL1, ANP32A, ANXA2, AP2A2, APEX1, APOO, ARID1A, ARL6IP5, ASPSCR1, ATP5MK, ATP6AP2, ATXN2L, ATXN3, AURKA, AURKB, BABAM1, BAZ1B, BUD23, CAPRIN1, CD44, CD82, CDK1, CDK11B, CDK5RAP3, CDK7, CELF1, CHMP1A, CHMP3, CHMP5, CIAO2B, CLIP2, CLU, CMPK1, CNDP2, CNOT1, CNPY3, DCUN1D1, DDX27, DHRS7, DHX36, DNAJA1, DST, DYNC1H1, DYNLRB1, EHMT1, EHMT2, EIF3K, EIF3L, EMC8, EP400, EPCAM, ERBB2, ERGIC3, ERLIN1, FAF2, FSD1L, FTH1, FUNDC2, GDF15, GET4, GHITM, HEXIM1, HGH1, HM13, HNRNPU, HSD17B8, HUWE1, ITPRID2, IVNS1ABP, KDM1A, KDM2A, KDM5C, LMF1, LMTK2, LSM14A, LTN1, MAP1S, MAP2K4, MAPK14, MED1, MED14, MED17, MEMO1, MFF, MGAT1, MIA2, MOB4, MPP7, MRPL39, MT-CO2, MTOR, MTREX, NAA15, NDUFAF4, NELFCD, NLRC4, NOB1, NSD2, NTMT1, OGA, OPTN, P4HB, PAM16, PEX2, PKM, PKN1, PML, POGLUT1, POGZ, POLR1G, POP4, PPP4R3A, PRKRA, PRMT5, PRP4K, PRPF40A, PRRC2C, PSMA2, PSME3IP1, PUM3, RIOX2, RNF2, RNF213, RRP1, RTCA, RUVBL1, RUVBL2, SCRIB, SCYL1, SEC13, SEC16B, SEC31A, SELENOS, SERPINH1, SETD2, SF3B6, SKP1, SLC1A5, SLC25A25, SLC27A2, SLC38A1, SLC38A2, SLC67A1, SLIRP, SMARCA4, SMC1A, SMC3, SMN2, SON, SP1, SRGAP2, SRGAP3, SRRM2, SRSF1, SRSF10, ST13, ST3GAL4, SUN2, SYDE1, SYTL2, TAOK3, TENT4B, TMUB1, TMX2, TPP1, TPX2, TRAM1, TRAPPC4, TSPAN7, UBE2J1, UBR4, URB1, USF1, VPS51, VTI1B, WDFY1, WDR77, WNK1, WNK2, YIPF5, ZBTB7A, ZC3H15

Column: DataSheet2.XLSX-MG_to_human-Unnamed_19
Genes (56): ARHGEF7, ARID1A, ARL6IP5, ASPSCR1, ATP6AP2, CDK5RAP3, CHAMP1, CLIP2, DYNC1H1, EHMT2, EIF3K, EIF3L, EMC8, EPCAM, EPRS1, ERGIC3, HAP1, HM13, HSD17B10, IMMT, KDM2A, KDM3A, LMTK2, LTN1, MAP2K4, MED1, MED12, MED14, MED17, MED24, MIA2, MOB4, MRPL39, MTOR, MTUS1, NTMT1, PDXK, PEX2, POGLUT1, PPP6R3, PRPF40A, PSME3IP1, PTPN11, RNF213, RTF2, SCYL1, SERPINH1, SETD2, SF3B6, SFTPA1, SFTPA2, SLC67A1, SMC1A, SPAG9, SRGAP2, ZC3H15

Column: DataSheet2.XLSX-MG_to_human-Unnamed_21
Genes (8): AURKB, IVNS1ABP, MAP2K4, MED1, MED14, SCYL1, SLC4A7, SLC67A1
